Paper: PMC13769062 (part 1 of 2)
Gene lists read by software from the paper's tables and supplementary files (Rummagene). Names were converted to human gene symbols, whatever the organism studied; row order is not kept.

Column: v1.xml-Table_1-Unnamed_0
Genes (7): COL4A2 LUM DCN BGN COL6A1 COL6A3 COL6A2

Column: v1.xml-Table_2-Gene_name
Genes (58): MASP1 SLPI SERPINA6 ADAMTSL1 F9 AMBP SERPINH1 SERPINE1 ITIH1 SERPINB6 SERPINA3 A2M ITIH3 SERPINC1 ADAMTSL4 HRG SERPINA1 CTSB HABP2 MMP2 LOXL1 SERPIND1 SERPINF2 ADAMTSL3 F13A1 TIMP3 ITIH2 SERPINA7 CD109 PLOD1 F2 CTSG SERPINB9 ELANE HTRA1 SERPINB1 PLG SERPINF1 SERPINA4 SERPING1 KNG1 ITIH5 CTSF F12 PAPPA CTSZ AGT SERPINA10 TIMP2 CST3 CTSD SERPINA5 CSTB SULF1 TGM2 ITIH4 SERPINE2 TIMP1

Column: v1.xml-Table_3-Unnamed_0
Genes (27): TGFB1 S100A9 S100A13 MST1 FGF1 S100A4 SFRP2 S100A10 S100A6 S100A11 HGF IGF2 CCL16 ANGPTL4 HCFC1 CCL14 SCUBE3 SCUBE1 CCL18 MEGF6 PPBP FSTL1 CXCL12 SFRP4 IL34 SFRP1 FRZB

Column: v1.xml-Table_4-Unnamed_0
Genes (104): PRG4 IGF2 FMOD SERPINE1 IGFBP7 SERPINE2 F2 SERPINA5 TIMP2 IGFBP2 HPX ELN ACAN HTRA1 LTBP1 COL14A1 ANXA5 CCL14 SERPINC1 LOXL1 SPARCL1 PRELP SPON1 ADAMTSL4 COL8A1 LGALS1 FBLN5 COL4A1 THBS4 COL12A1 LGALS3 DPT PAPPA SFRP4 PCOLCE2 BGN MATN2 HGF COL3A1 FBN1 GPC1 CCL18 CST3 FSTL1 CSPG4 CTHRC1 PCOLCE SERPINA4 S100A4 COL1A1 TIMP3 SERPINA1 SLIT2 ELANE HCFC1 EMILIN1 COL18A1 NID2 NPNT SPARC S100A13 TGFBI SCUBE3 COL15A1 FBLN1 MST1 HABP2 S100A11 COL1A2 LUM SBSPON DCN VCAN ANXA4 SERPINH1 SERPING1 IGFBP3 IGFBP6 TIMP1 FNDC1 CLEC3B ECM1 ADAMTSL3 COL21A1 KNG1 F9 COL16A1 CLEC11A SERPINA3 HSPG2 HMCN1 SERPINA10 ANXA1 TINAGL1 IL34 TNXB CCL16 SERPINB9 COL5A1 FN1 COL4A2 LTBP4 HRG PPBP

Column: mmc2.xlsx-Sheet1-Supplementary_File_1_Aortic_heparin_ligandome_all_proteins_identified_in_the_CEX_fraction
Genes (1187): CNTN1 RPL37A PDCD10 NIPSNAP3A HSP90AB1 IRAG1 TAGLN KLC1 ADD1 MPRIP BKGD SYNPO F11 ACTR2 PARVA MANF ANXA7 ITIH4 PSMD3 FLNC UBE2I F12 AP2A2 GNB2 ARPC4 PA2G4 VIM DLAT CCN5 ITGB5 UNC45A S100A4 BAG3 DDAH1 PRDX6 NHERF2 NDRG1 DNAJB11 TPPP3 SDHB PTGES3 RPS14 EEF2 CFHR1 PSMD6 PLS3 FRZB SPTA1 CMPK1 PDIA5 RPS9 C1QA QSOX1 LDB3 ADD3 MVB12A SYNCRIP EHD4 ERO1A CALR MDH2 YWHAQ GNAS ISOC1 CTNNA2 TGFBI SND1 LAMC1 PGM5 DNAJC8 RAB5C HUWE1 DENR AP2M1 SWAP70 NME2 APOOL C1QC ACAA2 ACAN SERPINH1 SEPTIN9 PFN2 FHL3 QDPR ANXA1 SOST MYH11 AOC3 SOD3 FGB PEPD CNBP PTPN11 HNRNPR PTPRD LHPP STOM CELF2 PSMB2 CAVIN1 RPS8 ITIH3 DNAJC17 ISLR PDLIM5 CD5L F13A1 APLP2 CNN2 UGP2 AHSG RPS7 TUBB8 ESD RPN2 NUDC HK1 HNRNPA2B1 ATIC GSTO1 MYH9 PCOLCE2 PGAM1 APOA1 CD9 PTBP3 EIF3B ARHGDIB PDLIM7 ARPC5 RPL38 THBS2 SELENBP1 DLG3 STRAP SGCD APP HSPB6 LGALS3BP COL6A1 AP2A1 RBMX CNP RUVBL1 ADGRE5 ACO2 TNC PHB1 POGLUT3 AZU1 HBA1 IQGAP1 STAU1 ARHGDIA PHPT1 TXNL1 ASS1 CNPY3 PSMA5 FHL1 PGM1 QPCT IDH1 SNU13 GPS1 COL14A1 CTHRC1 SNX6 COL3A1 CD81 CFB BLMH LRP1 PYGB CFD MGP MAP2 PSMA2 LECT2 COPG1 KNG1 CLIC4 SNRPA PRKRA NACA ECHS1 CRKL PGLYRP2 ATP5F1C DNM2 LAMA4 ADRM1 ANXA3 STAT3 GTF2I ACADVL RPS20 TUBB LAMP1 SEPTIN7 VPS26A CTNNA1 YWHAG CBR1 RPS21 RHOA TLN2 RNASE4 ROCK1 ITIH2 HSPA9 LAP3 MFAP4 C8B CTSF F9 SRPX2 LAMA5 C1S HNRNPA0 SF3A1 KCTD12 CHMP1A FLNB BGN LTF C4A MAPK1 EPRS1 MDH1 ACTR1A ATP5MF ANXA4 HSD17B12 ATP6V1E1 SYNM UPF3B CHMP1B MYLK KIF5B TKT ACTG1 UPF1 EDF1 DYNC1H1 SPECC1 ILF2 CKAP5 ACO1 ARPC1B MASP1 CDKN2AIP IGFBP5 ADH1C TNXB C11orf68 GSN MYH10 TJP2 HNRNPL SARS1 ZYX H3-7 ADSS1 SFXN3 NIBAN1 TXNDC5 SEPTIN11 PSMD12 PICALM MFGE8 PSMB5 FSCN1 GNPDA1 CAPN1 ATP5F1B TMED10 GSR NPNT HSPG2 FGG PRDX5 PTBP1 PTGIS SUN2 PSMD13 ILF3 ARL6IP5 DPYSL3 TXLNA TIMP2 JUP SERPINA3 SULF1 FN1 MINPP1 LMNA FMOD H1-3 HAAO CZIB RSU1 REEP5 MAP1LC3A CYB5R1 COPA CCT8 PSMA6 S100A10 HNRNPDL CKAP4 EPS8 PTBP2 VPS35 EIF1 VPS4B HNRNPM YTHDF3 RPS27L THUMPD1 RPS16 ACTN1 CACYBP TF SSR4 ACLY USP5 NAGK LDHA IGFBP7 PAICS BPNT1 CRIM1 ANGPTL4 PLA2G2A IDH3A PCYOX1 CA1 GASK1B WARS1 GOT2 ESYT2 VAT1L SUCLG1 EIF3G FAH EGFR NAXD CTSG PSMB6 BCAM GYG1 PDHA1 TINAGL1 FNDC1 DSC3 CRIP2 ITIH1 DNAJB1 ITGAV JCHAIN LGALS3 NANS OXR1 VPS29 GANAB SPON1 CBR3 ACTR1B CNN1 ARHGAP1 MAP2K1 C4B CAMK2D RAP1A CDV3 PDE3A A2M DDOST PRDX4 ATP5F1A RTCB STAT1 ATP1B3 CRYAB TMPO PRKAR2A CALD1 HNRNPH1 SORBS3 DSTN EPDR1 CES1 LPP BPGM FKBP3 COL15A1 DLD PITPNA EFHD1 COL4A2 UQCRC2 SNRPA1 PDIA4 NDUFA8 TUBB6 PFN1 HIBCH AHCY PSME1 LRRFIP1 PSPC1 RNASE1 SFRP2 ARHGEF17 DNAJC3 SLIT2 CAST EEA1 NSF CLIC1 EIF4E CCL14 RARRES2 STIP1 UGDH DTD1 PFKP LRRC17 CCT6A NUMA1 CAPZA1 DMD PPT1 ANG NID2 CRIP1 C6 TAGLN2 AKR1C2 HSP90B1 WDR1 SRP54 APOE FHL2 COL1A2 CCT5 C8G YARS1 RBM3 GFRA1 APPL1 COL1A1 GNB1 FGA MVP CAMK2G ILK OLA1 EIF4G2 C9 HNRNPAB SERBP1 SERPINA10 MATN2 APEX1 PRKG1 CCL18 RNASE2 PLEK ANOS1 OLFML3 HNRNPK SERPINA5 PDLIM4 ALDOC SRP14 ENPP1 U2AF2 PSMC3 PLEC RNASE6 PHB2 PSMC6 PIP4K2A C4BPB GRN EPB41 MYH14 PRDX2 VCL CORO1B NIPBL APOB SPTAN1 FABP4 CAPN2 TUFM HSPB1 HLA-DRA EHD2 USO1 ENO2 CD44 XRCC6 RGL2 SQOR CSRP1 VAT1 TFPI AKT1 COMP SNX5 CORO1C LANCL1 HAGH H1-0 ABI3BP PLCB3 SPATA7 NNMT ADAMTSL4 DCN SERPIND1 MAP4 LAMA2 PPP1R12A TMED4 SERPINA1 ALDH2 RPL10 USP14 LTBP4 KANK2 RPS13 TIMP3 EHD3 CCL16 PLCD1 FKBP5 APOA4 LUM PGM2 KARS1 ITM2B TOMM70 HNRNPD CLASP1 ALDH1A1 RPS12 PLPBP GARS1 KTN1 ACAT2 RPL9 PTGR1 RPL11 RPL21 OXSR1 F2 SLPI STXBP1 GOLGA3 AMBP RAB23 IGFBP6 DPYSL2 COL4A1 PRPSAP1 EIF1AX RARS1 TUBB4B CPB2 RAB34 PALLD GLG1 PYGL NME3 ZG16 TNS3 RPS29 GAS6 ADA2 ATP5MG THBS4 HADHA GPX3 EIF4G1 RNH1 RBMXL1 CPXM2 CCT2 ACTA2 RPS18 LYZ GSTT1 PDIA3 PGD CAT PON1 CLEC3B VDAC3 ME1 AEBP1 GNB4 ACYP1 DCTN1 COPS2 ARL3 ARPC2 HBB CD2AP C7 GPD1L A1BG CNDP2 ITGA8 HPRT1 SFRP4 TES VTN CCN2 TRIOBP CDH1 XPO1 ACOT9 PSMB4 MYEF2 RBP1 TOR1AIP1 RALY CTSD DYNLL1 FGL2 HDLBP HMCN1 HADH PSMA1 CAPZB LMCD1 RAB21 ARHGEF7 GSTM3 MACROH2A1 IDH2 NARS1 HSPD1 ERLIN2 HP PSMD11 AIFM1 GPNMB MST1 HSPB7 ANXA6 SUB1 PDCD6IP CNRIP1 LTA4H COTL1 GRB2 ATP1A1 LIN7C COMT HLA-A ITGB1 VCP CSRP2 PYGM PSMB3 HDGFL3 DLGAP4 SPARCL1 SCUBE1 RAB6A CA2 SNX18 EFEMP2 CCT7 SBDS CTSB RNASE3 EML1 PCOLCE RPS5 ELAVL1 HSPA5 CNN3 TPPP PRELP SEC31A SERPINF1 SSB RTN1 CPA3 SORBS2 ACAT1 VAPB DNAH10 EFEMP1 SCUBE3 SERPING1 RRBP1 GSTP1 DLG1 HBD SFPQ PSMC5 NPM1 ELANE TALDO1 PAFAH1B2 HSPA2 SEPTIN10 DIAPH2 EML2 PSMC1 UBA1 PEBP1 FKBP4 APOD ACTR3 GGH C1R DKK2 SDHA PKM AKR7A2 LIMCH1 LRPAP1 PSMA3 COL6A3 AKR1B1 TNFAIP8 PPP1R7 AHCYL1 VCAN UBE2M ROCK2 COL21A1 PACSIN2 GRHPR EDIL3 BLVRB PHGDH ANXA5 SEPTIN2 APOH PAPPA PXDN SERPINB6 LTBP2 PFKM PDE5A SSC5D ASPH UACA CSPG4 CFH ERI3 DDX17 FBN1 PTPA CAND1 TSNAX RO60 VDAC1 LIMS1 RPS3A NEXN PPP1R14A RTN4 CTPS1 RRAS NCK1 TPM1 FGFR2 LTBP3 ARPC1A PRKAR1A NFKB1 DDAH2 MAP1B DAG1 PDIA6 HADHB HYOU1 CTNNB1 PRDX1 MTHFD1 NID1 GNAI2 ALDH9A1 TPR SMS DDX1 CCDC80 SLC25A4 RPL10A KPNB1 SMTN LDHB EPB42 STAB1 RPL5 NUDT3 MEGF6 RPS3 MYL9 SERPINB1 RPL7A SVIL NUMBL CFL2 CARS1 ARPC3 SERPINA4 UCHL1 PPIL1 CAP1 COL6A2 FHL5 GPX1 PSMA4 FBLIM1 AHNAK2 ALDH1B1 SDCBP TCEA1 GDI2 GLIPR2 ASPN APCS GABARAPL2 PAFAH1B1 PEBP4 GBP1 PSIP1 PSMD4 ARCN1 PPP1R12B G6PD PIN4 SRPX ANXA11 HGF MMP2 CLTC OLFML1 BLVRA GLOD4 YTHDF2 YWHAH HSPA8 TWF2 ACP1 RTN3 VWA5A S100A6 CTSZ RPL23 MTDH PROS1 CFL1 C2 AKR1A1 PSMB7 AIMP1 EPB41L2 LGALS1 SMOC2 SPR GSTM2 MYO1C SOD1 STXBP3 RTCA HSP90AA1 G3BP2 S100A11 CXCL12 LTBP1 ECM1 IMPA1 CPNE1 LBP OTUB1 C3 CD163 TPI1 COL12A1 SPTBN1 SYNPO2 HAPLN1 ACTB PPP5C HNRNPU RAB14 S100A13 TMT1A AKR1C1 DTX3 MAP1S AP2S1 CPNE3 BCAP29 CLIP1 PPIB PSMD2 MTAP CAVIN2 SERPINE2 COPB1 PLXDC2 RAI14 THYN1 HSPA4 FBLN2 ALAD FERMT2 PRKACA TGM2 SORD CPPED1 LOXL1 RPN1 MGST3 LMO7 KHSRP PITPNB PARK7 AHNAK RPL6 ITIH5 YWHAE NDUFV1 LMNB1 TTR HNRNPH3 VWA1 HPX DIAPH1 SLC25A1 PSMD7 SOD2 PURA RPS2 PCBP1 CTTN GPX4 CFI TXNRD1 DAB2 MESD VASP TRIM25 TCERG1 XRCC5 TLN1 CSTB RPS11 EIF3H TGFB1I1 EPB41L1 SH3PXD2B SCARB2 TNS1 ENAH ENO1 LASP1 PLTP ESYT1 ARF4 RAN ERP29 PDLIM2 CCT4 GPC4 METAP2 FKBP2 ROBO1 PFKL MAPRE1 C8A COL8A1 CAPNS1 TIMP1 ITGA11 CHST14 THSD4 CYCS P4HB EIF4A1 H4C1 CDC50A SUMF2 TOLLIP TNFRSF11B YWHAB GSPT1 PGK1 LMNB2 HTRA1 CANX IGFBP3 NAA50 MYOF CHMP2A HARS1 TMED7 PDLIM3 NME1 ACTC1 CYFIP1 ERC1 GAPDH ITGA7 ITGB3 FLNA SELENOP ATL3 CAP2 IMMT EMILIN1 PREP ATP2B4 DUSP3 ADH5 GBE1 MAOB DARS1 UTRN SEC13 SEC23A TRIM28 AKR1C3 LAMB2 PCBP2 NUTF2 CCN3 ITGA1 RAB7A EZR GDI1 GPI PPP2R1A CD55 COL16A1 EIF4H HDGF YWHAZ AIDA RACK1 SNX2 PRG4 TXN EHD1 G3BP1 TRIP6 FBLN5 ATP5PO IMPDH2 CAPG PPIA MYO1D TMED9 AK1 HSD17B10 DNAJB4 VDAC2 DMTN AGT C5 HAPLN3 RDX CLU IGF2 TP53I3 GLO1 ETFA RPRD1B TKFC MCAM KLKB1 SERPINE1 LMOD1 CMA1 ALDH7A1 ADAMTSL1 NOTCH3 TUBA1B HBG2 SORBS1 ACTN4 DBN1 FBLN1 ETF1 RPL30 PCMT1 SF1 ZNF185 RPL17 PNP ETFB PAWR FCGBP NUB1 SNX1 MNDA PRDX3 SERPINA6 DNAJC9 CKB SEPTIN8 LAMP2 RPL12 DDB1 AP2B1 SERPINC1 TCP1 RPS15A PSMB1 EPN3 MAMDC2 SNX9 PIK3R1 RECQL C1QB CP SFRP1 ALDOA SNTB2 COL18A1 SBSPON BDH2 CA3 CD109 NPEPPS CDC42 IGFBP2 APMAP HINT1 NPTN CFP FSTL1 OXCT1 EIF2AK2 MYL6 CAV1 FTL SMOC1 OGN NONO C1QTNF5 MRC2 PLG CAPZA2 IGFBPL1 AFDN MSN CCT3 CAVIN3 CAB39 ADAMTSL3 EEF1G DYNC1LI2 HNRNPA3 GJA1 ALCAM VAPA CFHR5 DYNC1I2 FLII C4BPA PDAP1 PDLIM1 S100A9 CRYZ ARF6 CYB5R3 SERPINF2 GFPT1 LIMS2 HRG RPL14 PPBP

Column: mmc3.xlsx-Sheet1-Supplementary_File_2_List_of_all_proteins_identified_in_at_least_2_replicates_in_at_least_one_condition_of_the_AEX_material_and_protein_extract_comparison_dataset
Genes (1275): PSMC1 RAB1A MIF CD109 ADIRF RPL24 MCTS1 ABI1 F2 COL8A1 SOD3 SETD7 CSTB CFD FKBP2 UGP2 MYO1D HNRNPD ELOC TFG PFKP RAB7A CAPNS1 RANBP3 FLNB CARTPT TAX1BP3 DCTN1 BANF1 CCDC102A APOD GOT1 ITGA1 GORASP2 LRRC17 PPP1R9B WDR1 GSTP1 SLMAP PPP1R12C EPS15 TIMP3 TWF1 THBS2 HABP2 PRDX6 ARPC3 ATP6V0D1 TAGLN2 SDHA HAGH TPM1 PREP ARCN1 CACNA2D1 NONO APOA1 NID2 GPC4 EDIL3 CDH13 PITHD1 FHL2 RTN1 DYNLL1 HNRNPUL2 PBXIP1 EMILIN1 HTATSF1 CFHR1 AGT TOM1 SLIT2 PSMC6 IL34 VAT1 SFPQ PDE5A CFL2 XRCC5 SNX1 CAPZA1 AP2A2 TOR1AIP1 AKR7A2 GPX4 PDLIM3 MYL12A DPP3 COPB2 PARK7 ADH5 SBSPON PEA15 HSPD1 VCAN PHB2 SPTA1 PGLYRP2 SMOC2 SNX18 PGLS H4C1 MATN2 HTRA1 NUCLEOLIN EHD1 RPS13 ASPN PSMA2 CAT CCT3 ENDOD1 UGGT1 RPSA SF3A3 NIBAN1 TES REEP5 FBN1 HSPB1 EIF4B LAMA2 SYNE2 CFHR5 TPM2 C4BPB SRSF7 TPT1 CIRBP FHL1 PPFIBP1 RAI14 CAPRIN1 EIF5B GOLGA3 ILF2 EIF3J A1BG BSG PDIA3 GFPT1 ALDH2 SEPTIN11 C2 TWF2 PPP1R12B PSMC2 XPO1 FERMT3 ALDOC CAV2 CA2 ANXA5 TUBB2A TRA2B ANP32A LSP1 SEC23A PRELP TPM4 ATP5PB PSMB7 NARS1 BKGD RACK1 CPB2 SAMHD1 LDHA PLXDC2 NDUFS1 RBP4 VCL CYC1 HLA-DRA PTGR1 CYB5A EPB42 ITGBL1 TUBB CLU HNRNPM SDF4 IST1 TNXB EIF3K PTPN11 LMCD1 FBLN1 MTMR7 ALDH1A1 PAM S100A11 FLNC HAPLN1 CRIP1 INF2 PCMT1 MYO3A NAGK ARHGAP1 IMPDH2 APMAP TXNDC5 RCN1 C8G CCDC47 ATIC GET3 PGD UBA2 COL6A1 LEFTY2 RAP1A PLTP PPP1R12A FKBP4 RTN4 FAH PDCD4 ECHS1 RSU1 S100A8 CRIM1 CSRP2 SNX6 NUCKS1 ACAN EPB41L2 PURA PYGB LAYN MYH10 HINT1 YWHAH TNFRSF11B DAG1 DCN ESYT1 COL16A1 PCBP1 ACLY PA2G4 AP2M1 ITGB5 RPS19 GLS TUBB4B SH3BGR OLA1 ITM2B MAP4 MPO C4A SPARCL1 F12 PPM1B HMGN5 ACO1 HSPB6 ACTG1 SPTBN1 MAP1B ERO1A ELANE PON1 LAMA5 FKBP1A SPARC CD5L CNDP2 CLTC DSC1 ACTN1 COL1A1 PSMA1 HP SFXN3 CALD1 SDCBP PPA1 SYNM DDAH2 STK24 GSTM3 UGDH PKM ARHGDIA GASK1B UBE2N SLC4A1 FN1 GBE1 HSPA8 ITGA7 MAPRE1 CAMK2D PEBP1 TMT1A PLG ALDOA EEF1D VPS26A MAOB GNB1 TMED9 DPYSL2 CPXM2 LMNB2 MYO1C LAMP1 UTRN COL18A1 C1QC DFFA NAPRT EFHD1 ARHGDIB C9 RPL21 ANXA6 C1R NDRG2 RAC1 ISLR PRUNE2 COPA PTGIS ADPRS LTA4H GNAI2 LPA MDH1 GNAS CCDC80 MFAP4 FYCO1 ATP5F1B UBE2L3 SNX2 TYMP HRG ACO2 VCP AFM PARVA KPNB1 YAP1 ILF3 TALDO1 MRTFB CAPZA2 PDCL3 CP VDAC1 COPS7A ACIN1 APCS SERPINA5 LCP1 ACTG2 HSPB7 FH CRYZ PSMC4 F8 LTBP2 CAPN1 TMED7 PIP4K2A MMP9 DBN1 QPCT CCT8 EPPK1 RBBP7 ADD3 ADH1C SOST CAST OGN GPX1 RPN1 C5 ATP5F1A NPNT TXNDC17 CAVIN1 HSPG2 PALLD IDH3A AKR1B1 VASP TSN C8A APOE MYADM OGDH CTNNA1 CAPG GNB4 MCAM DSTN FABP5 PRKAR2A NAPA ACTR2 SOD1 MAPRE2 SYNE1 CNPY2 CCDC6 ANXA7 DIAPH2 HSPA2 SH3GL1 C4BPA ANK1 CBX1 HBB USP5 RPL6 LRG1 PSMC3 FLNA HMCN1 PSMD8 OLFML1 CD81 UCHL1 RPS14 IGFBP5 USO1 NRP1 AEBP1 ANXA11 ITGAV SELENOP MYOF GLO1 ACAT1 ADSS1 PACSIN3 PRPH MTHFD1 RPL3 PCYOX1 GSTT1 PDXK SNRPD3 IRGQ BCAM PSMD5 PSMD3 LAP3 LMNA LTBP3 CKAP4 S100A10 SERPINE1 SSH3 UBA3 PDIA6 ORM2 ATP6V1C1 SEC22B MYDGF ATL3 VIM RPL5 PPM1A HADHB GANAB RILPL1 DDAH1 APRT ETF1 BTF3L4 IRAG1 IMPA1 PHPT1 SKP1 PSMC5 CAVIN3 CSPG4 LYZ ALDH1L1 PRKG1 F9 PDCD6 FGG CLEC11A LDHB ETFA EIF4H GLRX3 RPS12 FKBP10 RPS20 SAE1 MDH2 GSTM2 ITIH2 CYB5B APPL1 PICALM SNTB2 HNRNPH3 ACP1 PCOLCE CORO1A A2M GPI RAB5B CHMP4A UBAC1 HCLS1 BAG2 FLII CCT2 CRYAB HDGFL3 SPAG9 COL12A1 EFEMP2 TXNL1 NDRG1 PNP ME1 OLFML3 ITLN1 ERC1 DPYSL3 GPD1L HS1BP3 LAMB2 CBX3 HSDL2 YWHAE CTSG CRIP2 CCT6A LRPPRC FBLN5 ACTR3 XRCC6 CORO1C CMA1 HNRNPF OMD STAT3 LRRC59 ARL6IP5 ENAH APEX1 CCT5 LAMP2 PTBP1 TRIP10 ITGB1 TRIM28 LTBP4 C7 PCDH7 LBP EHD4 EPRS1 CHD4 SH3GLB2 COPG1 CFL1 TNS3 COMT NAP1L4 ENOPH1 PDLIM4 ITIH5 QDPR NUTF2 DYNC1I2 TUFM C1QB RHOA EIF5 CAVIN2 CNN1 PACSIN2 RPS3 HBA1 EFEMP1 SUB1 HSD17B10 CTTN UBE2V2 SRSF2 LRP1 PTMA MAP1S RPL13 TUBGCP5 SERPINA3 BGN RNH1 GAS6 TMED2 HLA-C ARPC4 HSPA4 PSMA6 MFGE8 FNTA EHD2 C1S SORBS2 ERP44 DKK3 ADIPOQ HADHA EIF6 IPO7 BAG3 NAP1L1 ERCC8 NIT2 TNC OAT IQGAP1 SERPINH1 SACK1B PAFAH1B1 ASPH COL3A1 IAH1 TPI1 SCUBE3 CALU CTPS1 MYLK AZGP1 USP14 LGALS3 C6 GAPDH MGP IGFBP2 MYL12B ARPC1B ACTB PITPNB PDIA4 PSMD9 PGM1 CFH ILK FABP3 FLT3LG FABP4 GLG1 KTN1 H1-0 TUBA1C TKT HSPA9 PURB PRTN3 PDLIM2 CANX RAB6C PSMD2 ANXA4 TGFBI FRZB AZU1 EEF1B2 MASP1 SORBS3 CRELD2 COPB1 GSTO1 PRKRA APOB SVIL COL14A1 CLIC4 AQP1 GRHPR APOOL ATP5MF ACADVL LMOD1 ATP5F1D RPS5 SERPIND1 RPS8 UQCRC1 FBLIM1 SERPING1 MAPK1 PSMD11 EML2 UBE2M PRDX4 HYOU1 OTUB1 COPS3 ITIH3 SRSF1 ATP5F1C CNN3 SGCD ALDH1B1 EHD3 HMGB1 TJP1 SPON1 SPTB GC YBX1 F13A1 MAMDC2 GDI1 APEH HEBP2 HSP90AA1 PSMA4 C4B DSP FBLN2 ACAT2 GCSH PDLIM7 RBP1 ENPP1 AKR1C1 FKBP3 GLOD4 LMNB1 SOD2 STOM RPL12 P4HB PCBP2 IPO5 LTF APOA4 PPIA ANXA1 TPP1 SERPINF1 CHMP4B PALM2AKAP2 PSME2 SUSD5 KCTD12 CSRP1 EPS15L1 TMOD1 MYL6 PLS3 BDH2 BLVRA LDB3 EIF4G2 CA1 RPL14 SRI ARHGEF17 RBM3 NPTN UBA1 SORT1 CZIB TGFB1I1 HNRNPA2B1 PSMB5 MYH9 TGM2 KARS1 DMD SSR1 EIF4G1 ATP6V1A DNM2 PFKL PPP1R14A RPS16 IGFALS RAN EWSR1 PSMD1 CAV1 COPS6 GNB2 FAM114A1 RRAS SYNPO2 SERPINB6 SH3BGRL RPS6 DDOST USP15 PROS1 ATP5PO SSB PGM2 TF ANP32B PGRMC1 BLVRB ANXA3 PSMB1 EIF2S1 VDAC3 LCN2 LASP1 OSTF1 G3BP1 TMED10 HAAO SEPTIN9 PSMA5 EIF1AD ADD1 COL6A2 UQCRC2 YWHAZ CBR1 STRAP COL4A2 AOC3 PSMD12 KHDRBS1 ENO1 FN3KRP LRRFIP2 ACTA2 MSN TMEM43 MANF PLCD1 MARCKS FGA TIMP1 ANTXR1 VPS29 FERMT2 CCT4 EPB41 TXNRD1 CPPED1 ELN CNN2 PHB1 UFL1 TTR CNRIP1 RPS24 PLEK BST1 SMS AMBP RPL7A NACA GYG1 FTL RAD23B LIMCH1 RPL11 CCL18 HSPA5 CPNE3 RTN3 HNRNPH2 SRPX TUBA4A SYNPO HBG1 AHSG CFB PTGES3 HSPA6 RRBP1 STAM2 ENO2 TUBB8 ACTN4 ITGB3 RNASE4 APP TGFB1 CTSD CPNE1 SH3PXD2B CCT7 CLIP1 RPL7 DIABLO RPLP2 ANG RCN2 CDC42 HDLBP HNRNPA3 BTF3 BTBD18 ALDH9A1 CNP RPL30 HSP90B1 RARRES2 ISYNA1 AARS1 FTH1 TLN1 CHCHD3 PSME1 MYL9 RAP1GDS1 RBM8A STAM PGM5 RAD23A CA3 COL1A2 STAB1 LANCL1 PPM1F ZYX FKBP9 UNC45A LTBP1 NUDT5 LZTFL1 FCGBP PRKCSH COL4A1 DDB1 GSPT1 EIF2AK2 CTSB RCN3 ALAD HNRNPDL TUBB6 HAPLN3 PCNT PGK1 ZNF185 NEXN EIF2S2 PAWR SYNCRIP DES ABHD14B RAP1B RIC8A ORM1 HNRNPH1 GRB2 TCP1 UBE2H TMX4 TINAGL1 MEGF6 PSMA3 PIN1 MTAP PLIN3 SLPI ACTR1B NPEPPS EPDR1 TPD52L2 CD44 CYB5R3 OXR1 PLA2G2A FST BPGM CAPN2 CNPY4 POGLUT3 S100A6 METAP2 SORBS1 ERLIN2 PDGFRB MAN1A1 RPS15A TUBA1B IGFBP6 LAMA4 ARPC5 SERPINA1 DYNC1H1 WARS1 CD59 VTN FGL2 SEC13 UCHL3 LGALS1 SQOR STK38L WASL RPS10 CDC37 PNN PSMD7 CLTB PDHA1 NXN PPP2R1A SPTAN1 AP2B1 VDAC2 SEPTIN8 PDCD6IP HNMT AMOTL1 ASAH1 NPLOC4 HK1 CFI FMOD CAMK2G TRIP6 SEPTIN10 HBD ALCAM ITGA8 SELENBP1 ALDH3A2 CBR3 CHMP3 ASMTL RPS21 APLP2 RPL9 ARF4 ARPIN PDLIM1 LAMC1 CAND1 PTPA MPRIP RPS3A YWHAQ NCAM1 LGALS3BP HDAC2 FUS ARPC1A ROCK2 SLTM ACTR1A S100A4 PFN2 AP1B1 SBDS PLEC HNRNPR IMPACT CD9 HADH HMGB2 ARPC2 PRDX1 ANP32E MVP LAMB1 DNM1L COL15A1 PRDX2 ACOT9 RPS17 DYNLT3 SERBP1 RPL18A RPS7 GDI2 PRDX5 AK1 MYOZ2 RNASE1 TNS1 C8B TLN2 LIMS2 DPT C1QA SUSD2 RTCB KIF5B RAB5C AP2S1 DBNL NUCB1 SNCA ITIH4 NEDD8 PSMD4 HPRT1 ZC3H15 PCOLCE2 FNDC1 CD93 HIP1 VAT1L FGB HGS CDC42BPB KANK2 PDCD10 TIMP2 OPTN RNASE3 HNRNPK PFKM NSFL1C DUSP3 SH3GLB1 BIN1 NNMT SPP2 CMPK1 PHGDH CFP PODN ACTN2 GJA1 SSR4 GFUS DARS1 IDH1 CTSF SCRN1 GOT2 YWHAG HSD17B12 CORO1B LHPP HEBP1 APOH FHL5 HNRNPU MRC2 STIP1 RUVBL1 EMD MATR3 RPN2 OXCT1 ITIH1 LZIC COMP EEF2 PSMB4 HNRNPA0 EEF1G VPS35 C11orf96 ESD TOLLIP FHL3 FILIP1L SMTN TXN TJP2 IGFBP7 TPM3 CCN5 PRKAR1A HDAC1 DDX1 C1QBP CPE TUBB4A S100A9 NID1 YWHAB COL6A3 CRK SERPINB1 CAPZB CAP1 MXRA7 GPX3 AKR1A1 CD34 SF3B2 GALM CALR PGRMC2 CLTA G6PD CTHRC1 CAP2 AKR1C2 RPL23 VWF B2M HOOK3 KLC1 CNBP SEPTIN7 ABI3BP PPP1R7 PDAP1 SND1 RHOC KNG1 TAGLN SRRT COL5A1 MGST3 CLIC1 CES1 CTSZ QSOX1 PPIB EIF4A2 AP2A1 LRRFIP1 JUP PSMB3 TTC1 AGRN RAB14 HPX LUM SRPX2 AKAP12 PRNP NUCB2 MMP2 EIF4A1 HDGF SERPINC1 CKB C3 MYH11 G3BP2 PSMB2 NOTCH3 COTL1 COPS2 C1QTNF5 RAB23 CNOT12 DCTN2 NPM1 SERPINA4 LIMS1 SFRP1 RAB21 SPR PRKACA AHNAK RPS2 AHCY GPC1 LPP SSBP1 NHLRC2 LOXL1 F10 IMMT HNRNPL PDLIM5 PRDX3 KPNA4 NAMPT GSR GPC6

Column: mmc5.xlsx-peptides_full_info-Unnamed_29
Genes (1308): CNN2 ANG TXNDC5 DYNC1H1 OMD LAP3 ARHGAP1 SERPINE1 CYB5R3 TUBA1C SND1 MYO3A SERPINB1 LRRC59 MATN2 GSTM3 TNC PFKM FKBP4 RSU1 CFP PCDH7 VAT1 TLN1 CDC37 PPA1 ATP5F1B SVIL GSTM2 GFPT1 RPL7 GAPDH OSTF1 OXR1 RARRES2 HS1BP3 ACTR1A PLTP CYB5B PCMT1 ACTN2 CTTN PURA SORBS2 SCUBE3 GSR CCDC102A LGALS3 ALDOC C4BPB CDC42BPB EEF2 TRIP10 SMOC2 KHDRBS1 HSPA9 RACK1 SDCBP PIP4K2A SERPINB6 IPO7 ALDH1A1 SNTB2 PDIA3 CPB2 GNB4 PLCD1 C4A CCT8 CACNA2D1 C1QC C5 HSPA5 TMOD1 STIP1 NUCLEOLIN OPTN CLIP1 PTGR1 CTSG CTSL H1-4 PDLIM3 PSMA6 ADD1 LMNB2 CRIP2 LRP1 SERPINH1 MFGE8 LAMB2 CAPZA1 BDH2 UBE2V2 RPL6 FAM114A1 ENAH GNAI2 HSPA8 CFD XRCC5 HADHB TXNDC17 ANK1 COPS7A PRKCSH PRTN3 COL6A2 ANP32B FTH1 CALML3 CFL2 MYOZ2 PSMA3 ILK RBP4 ATP5MF EPS15L1 ILF3 DCN LZTFL1 ARF4 C4B ACP1 DNM2 PLIN3 ALAD PPIB MANF ERCC8 RBM8A IMPA1 ARPC1A COMT GALM FBLIM1 SFXN3 UBE2M TRIP6 PPM1B HGS RPS24 COL15A1 MDH1 PSMB3 UBA3 RAB11B UFL1 SLMAP PHB2 DAG1 COL6A1 FERMT3 ECHS1 PPP1R12B F10 APEX1 PSME1 KIF5B VPS26A MYDGF CRIP1 CAPN1 VDAC1 CES1 ACTA2 SH3BGRL UBA2 FLT3LG HNMT GPX1 LAMC1 CRYZ ITGAV DARS1 MARCKS SFPQ SERPINF1 CCT3 UBE2N PCNT CAVIN3 PPP2R2A COL6A3 GORASP2 RAN MMP9 SLC25A4 SGCD EMD CAT HAGH CHD4 ACTG2 ACTBL2 GLS EPRS1 ACTN1 RAB7A SPTAN1 GLUD1 EIF4A1 EML2 AGT PRPS1 SNRPD3 BTF3 PSMD12 SFRP1 CAPRIN1 STRAP PGM5 RNASE3 CLIC1 RPS3 LPA FHL3 HLA-A EIF5B COL1A2 HSPB7 CRYAB SUSD5 COL14A1 ITGB1 KLC1 RPL9 LOXL1 FLII IMMT ACO2 XPO1 RAP1A BPGM CORO1B TMX4 DCTN1 ASPN G3BP1 PPP1CB PSMD7 FMOD DUSP3 RAB2A FKBP9 USP15 ITIH4 PPP1R12C PPP1R12A TOLLIP PTMA VCP EPPK1 CD34 EIF4G1 TINAGL1 PGM1 CCDC6 PODN HNRNPUL2 HTRA1 MRC2 MDH2 PDLIM7 DFFA AGRN LGALS1 PGLS ADIPOQ HNRNPA2B1 CIRBP ALDH1B1 SDHA HBB GOT2 HBA1 VDAC2 F8 S100A10 LRRC17 COL3A1 VPS29 APOOL PSMC5 AMOTL1 PPP1R9B TIMP2 HNRNPM HAPLN3 ALDH3A2 YWHAQ FRZB LRPPRC F13A1 ATP5F1D DDX1 EIF6 GPI ERP44 DIAPH2 XRCC6 FLNB DBN1 PSME2 CTNNA1 RCN1 SH3GLB2 ATP5F1A STOM RPL21 PFKP PFN2 LCP1 ADH5 SELENBP1 SEPTIN10 HEBP2 COTL1 LIMCH1 PHPT1 MFAP4 CLTB GRB2 CKAP4 RRAS MAPRE2 TYMP PSMA1 ATP6V0D1 TWF1 PDLIM5 FNTA RPS7 CNN1 CBX1 ESYT1 ENO2 GYG1 WASL QDPR GSTT1 APOA4 AZGP1 ABI3BP ARHGDIB ATIC CETN2 RPS21 MGP ORM1 NXN CCN5 PCBP1 NSFL1C FKBP2 PITPNB ACTN4 GBP1 IGFBP7 RAB5C HTATSF1 HSP90AB1 RPS6 SRSF2 AP2S1 PDXK C8A CAND1 HSP90AA1 PRELP PSMA4 C1QA FCGBP TXNL1 RPS20 REEP5 LTF SDF4 SNX18 HSP90B1 ANXA5 AARS1 APOD CKB ACTB PRDX3 CLEC11A SSR4 PRPH PSMD3 COL12A1 MSN AOC3 RNASE1 EHD4 NCAM1 DPP3 SERPIND1 IAH1 FBLN5 SERPINA1 SLPI PDCD6 AKR1A1 TPD52L2 RAB6C TMED2 HPX LRRFIP1 PITHD1 DDAH2 PDCD4 HABP2 GLRX3 RHOC SRSF1 PRKG1 FNDC1 SH3GLB1 HNRNPK RBM3 SH3PXD2B CNDP2 SETD7 MTMR7 TTR GOLGA3 HNRNPF APRT HBG1 PHB1 HYOU1 APOB HNRNPA0 NUDT5 SQOR HSPG2 SEC13 CNP PSMD9 BST1 RPSA ZNF185 CCT6A ZC3H15 HDGFL3 PPFIBP1 AKR1C3 EPS15 HMGB2 MATR3 PSMD5 F9 SMTN A1BG APOE MYO1C HSPA2 AKAP12 F2 MAP1S PACSIN3 CLIC4 PPM1A PGD ACADVL LRRFIP2 DSTN SOD1 FAH PSMA5 TCP1 SMS NRP1 ACOT9 FGG ILF2 CFH RPS15A AKR7A2 ABI1 ENPP1 PRKACA C1QTNF5 NPTN HRG CTSF RPL12 PIN1 HDLBP CA1 SPARCL1 ARHGEF17 RNH1 SPTB MAP4 COL8A1 CRIM1 TAGLN SORBS1 PSMD1 LIMS1 PTPA CDH13 COL4A1 ARPC1B TNXB S100A9 BTF3L4 SF3A3 CLTA TUBB2A ORM2 SRPX TMEM43 AHCY ARPC2 ACTR3 STAM YWHAB PNN OLFML3 AZU1 NAPA ADD3 PRDX1 PEA15 S100A4 APPL1 PGAM1 PRUNE2 CAST PICALM RBBP7 WARS1 SRRT NIBAN1 VCAN ETFA NID1 TIMP1 KARS1 LANCL1 NOTCH3 RPL30 RPS14 QPCT RUVBL1 CCDC47 SLTM PAM CZIB PTPN11 TALDO1 RILPL1 PEBP1 LBP CLU SLIT2 CFB ITGB3 MAOB TJP1 ANKRD17 KPNA4 CAVIN2 IGFBP6 NUTF2 PALLD ATP5F1C PSMD8 SH3BGR SUB1 CHMP4A ME1 HMGN5 RAB14 EPB42 HNRNPR SYNPO2 FN3KRP CD44 CAPG ACTG1 NACA DBNL COL16A1 ANXA2 TUFM DSC1 OXCT1 ENOPH1 PRNP NAGK CTSD GFUS GPC1 HNRNPH2 EIF2AK2 APP DYNLT3 COPB2 APLP2 H1-0 PDCD10 LAMP2 UCHL1 KTN1 LTBP3 ELOC LTBP1 ADH1B HADH NPLOC4 NEDD8 FILIP1L CARTPT PDIA4 CFI EHD1 PRKRA GAS6 RPL23 PCOLCE2 EPB41 AEBP1 PDCD6IP TGFB1I1 EIF5A HLA-DRA HADHA C8B TFG DDX39B RAB5B ADIRF PTBP1 FHL1 HNRNPD COPA LCN2 UBE2H LZIC ITGA7 SPP2 MTAP CD109 PROS1 PRDX6 COPS6 ABHD14B UCHL3 ELN TNS1 STK38L NUCB1 DCTN2 MCAM MGST3 NME2 GLOD4 GSPT1 TXNRD1 ANXA7 C6 CANX SRSF7 TRIM28 RAB1A EEF1G PSMC4 CHCHD3 HDAC2 HNRNPC CP AP2A2 PSMC1 HINT1 CSPG4 LAMP1 ENDOD1 ARPC4 DDOST PSMD4 ITIH1 ALDH9A1 LMNB1 PSMD2 TSN F12 SRI BCAM ISYNA1 GET3 RTN1 CA2 HAAO VIM KPNB1 UBAC1 TPT1 PNP SPR RAD23B SPARC SSB MPRIP EIF1AD OAT NARS1 MYO1D MAP1B PFKL SRPX2 QSOX1 PGLYRP2 TGFB1 YWHAH ACO1 UGDH S100A6 ACAT1 C3 GNPDA1 APMAP LAMB1 SOST PPP1R7 SPON1 NDRG2 SORT1 VAT1L ALCAM ARPC5 RANBP3 TRA2B RBP1 EEF1D UGGT1 BSG PSMD11 PDHA1 TAGLN2 IRAG1 YWHAZ CAPN2 HNRNPA3 IMPDH2 LMOD1 SOD2 CLTC GPX4 AKR1C2 GASK1B COL5A1 IL34 HK1 FERMT2 PRDX4 UBA1 FKBP10 CALR CSTB SNX6 NAP1L1 TTN HSDL2 ITGA8 BLVRA CCDC80 PDCL3 IGFBP2 SERPINC1 HNRNPDL HEBP1 BAG3 SACK1B CSRP1 VAMP3 TPI1 IPO5 ERLIN2 MAPRE1 ARCN1 C2 GNAS LSP1 TLN2 USP5 DPYSL3 UTRN CAVIN1 SEPTIN9 EIF4A2 APEH APOH CHMP3 PPP2R1A ADH1C ITIH5 C1QB C1R SNX12 SPTBN1 PPIA FUS CAMK2G C7 OLFML1 LMCD1 RCN2 CYB5A TWF2 AKR1B1 RTCB CTSZ CHMP4B TPM3 RPL3 AP2B1 EIF4H FLNA GRHPR H4C1 CBR3 RPLP0 NDUFS1 AK1 B2M COPS3 CAP1 ANXA6 RPS13 HBD YAP1 PBXIP1 GJA1 PREP GSTP1 ANP32E FABP4 TPP1 SNCA ANTXR1 GNB1 CMPK1 HPRT1 SSR1 UQCRC2 PGRMC1 MYH10 GPC4 EWSR1 CPNE3 NPEPPS IDH1 PDLIM1 NUCB2 RPL18A VTN NUCKS1 NIT2 IDH3A RAP1GDS1 TNFRSF11B IGFBP5 TGFBI RPS17 ATP5PO CFL1 ATL3 RAD23A SAE1 SLC4A1 EFHD1 SEC22B RPL24 RAB6A MASP1 UQCRC1 IST1 LAYN CD5L TPM1 MYL6 GC DPT SERPINA3 TMED9 DPYSL2 USP14 CYC1 TTC1 ARL6IP5 MVP APCS RAI14 ASMTL HSPB6 RPL14 GPD1L PRDX2 FST NDRG1 PDGFRB FHL2 TIMP3 OTUB1 DDAH1 LYZ AHNAK CAV1 POGLUT3 YWHAE RTN4 HSPB1 TXN FBLN2 MRTFB MYL12A FHL5 ADPRS MYL9 PDE5A TPM4 EHD2 CORO1A CBX3 LEFTY2 MXRA7 CCL18 DNM1L SYNCRIP CNRIP1 SF3B2 PPP1R14A PLG ALDOA ESD LHPP RIC8A PTGES3 SAMHD1 RPS8 OGDH CD81 AHSG FKBP3 ERO1A ALDH1L1 COPS2 SKP1 PGRMC2 PGK1 ITGBL1 CRK CAPZB DKK3 SCRN1 PDIA6 LDHA RPL5 PDLIM2 GLG1 MMP2 HMGB1 HSPD1 MTHFD1 RPS19 PCOLCE C1QBP WDR1 HSPA4 CSRP2 CPNE1 MYOF RAB21 FKBP1A SERPINA5 LTA4H LMNA PRKAR1A LAMA5 PSMB2 ACTR1B H3-3A TUBB8 P4HB ARF1 TUBGCP5 NAMPT CNN3 HSD17B10 SERPING1 SH3GL1 SEPTIN11 RPS3A PON1 ACTR2 VCL ANXA1 MIF SEC23A THBS2 NAPRT MYL12B GPC6 PF4 CCT4 CAMK2D EFEMP2 HOOK3 RPN2 CPPED1 PDAP1 TAX1BP3 G3BP2 SYNE1 GDI1 NHLRC2 PLEC PSMB1 LAMA2 ZYX MAMDC2 ATP6V1C1 MAN1A1 FGA EPB41L2 LDB3 BLVRB MAPK1 PTGIS C9 ITM2B SERBP1 ISLR PLXDC2 TOM1 PAWR ITIH2 S100A8 MYH11 CD59 HSD17B12 FBLN1 IQGAP1 COL4A2 LAMA4 DSP DMD PGM2 SSBP1 EEF1B2 ANXA11 SBDS RPS4X EDIL3 EIF5 DYNLL1 TJP2 FBN1 KNG1 GNB2 TGM2 LRG1 PYGB STAT3 MYADM LUC7L2 LGALS3BP CAV2 RNASE4 ITIH3 CPE CNPY2 CTHRC1 IRGQ DEFA1 CAPNS1 GANAB FGL2 SNX1 PHGDH RTN3 SBSPON ASPH BTBD18 C1S RCN3 FGB HLA-C METAP2 RHOA SYNPO BKGD GBE1 GCSH USO1 PRKAR2A TMED10 CORO1C RPS5 STAB1 NEXN VPS35 ERC1 EIF3K PURB NID2 AQP1 EIF4G2 SSH3 PPM1F PSMB5 LTBP4 CFHR5 CAP2 RAP1B PKM CCT2 DDB1 SPTA1 FN1 CPXM2 PA2G4 CNOT12 CNPY4 RPL13 PSMB4 COMP FABP3 PCBP2 PSMC6 NONO VDAC3 SUSD2 TUBA4A VWF MYH9 HMCN1 ADSS1 UNC45A G6PD HIP1 ANXA4 CCT5 PARVA NPM1 COL1A1 GCLM ANGPTL2 GSTO1 EHD3 HNRNPH1 C8G RPL7A CA3 RPS12 ATP6V1A PLA2G2A ACAT2 SELENOP CNBP RPL11 SYNM RPS2 SYNE2 RAC1 CMA1 CD9 STK24 AP1B1 TUBB4B LIMS2 ASAH1 BIN1 PRDX5 PSMA2 GOT1 OGN HAPLN1 ALDH2 SNX2 INF2 RRBP1 UQCRFS1 UGP2 HDGF MPO JUP RPLP2 FH HNRNPL PAFAH1B1 EIF3J NNMT COPG1 KCTD12 AFM ARPC3 CDC42 PSMC2 EIF4B SEPTIN7 CFHR1 RPS10 GDI2 ARHGDIA AP2M1 C4BPA EPDR1 RAB23 ACLY FYCO1 TMT1A AMBP SORBS3 BANF1 S100A11 CTPS1 ACAN CAPZA2 LTBP2 ITLN1 DYNC1I2 ITGA1 HNRNPH3 HDAC1 TF TES DES EIF2S2 CRELD2 YBX1 TKT ENO1 CALD1 LUM APOA1 A2M OLA1 DIABLO CTSB GLO1 TNS3 FLNC COL18A1 BGN MCTS1 IGFALS PLEK LDHB PLS3 TOR1AIP1 ARPIN RPS16 NPNT CALU PSMC3 CCT7 EIF2S1 ANXA3 ETF1 VASP PCYOX1 CD93 TMED7 ATP5PB COPB1 EFEMP1 HNRNPU SEPTIN8 ROCK2 BAG2 CBR1 NAP1L4 LASP1 EMILIN1 PACSIN2 FTL MYLK SERPINA4 TUBB6 KANK2 HCLS1 PDLIM4 LPP ITGB5 ELANE UBE2L3 SOD3 SPAG9 STAM2 HP RPN1 GPX3 SET PARK7 ACIN1 IMPACT TUBB PSMB7 YWHAG PALM2AKAP2 AP2A1 C11orf96 MEGF6
